Paper: PMC6378227
Source: Rummagene, which extracts columns of genes from supplementary tables. Genes are given as human symbols even where the study used another organism, and not in the table's order.

Column: JCMM-23-2012-s001.docx-3-Genes
Caption: USA. The sequences of primers and probes were designed for each SNP genotyping (Table **S1**)  Click here for additional data file
Genes (5): IGF2BP1, SERPINA5, SETDB2, GALNT12, ALPP
